Paper: PMC10193743
Gene lists read by software from the paper's tables and supplementary files (Rummagene). Names were converted to human gene symbols, whatever the organism studied; row order is not kept.

Column: 13046_2023_2682_MOESM3_ESM.xlsx-REGULATED_GENES-Unnamed_12
Caption: CDK12/1**3**  Additional file 3. RNA-seq datasets: regulated genes and pattern exons
Genes (1315): NRDE2 GPR39 GPAM BRINP1 ZNHIT2 HOXA10 PHLPP1 ADRA2C BICC1 MARCHF9 POLR3C NUDCD3 LAGE3 FAM43A RPA4 METTL27 LYRM2 MRPS30 CDK2AP2 AGAP6 ARHGAP31 SGPP2 DEPP1 SACS MED18 TYW1B FAF2 DNAJC5 RNF168 TRMT13 IL22RA1 TCF15 ZFP91 CDC42EP2 ZNF609 OSGIN1 SDR42E1 ZSCAN22 RTN4IP1 HLA-DRB1 ZNF552 SLC7A6OS SIX2 ZNF256 NOTCH2NLR TAF4 WDFY3 ZNF490 DUSP2 MARCKS POLR2A SLC30A4 KRT15 XKR8 NCAPG CSF2 SLC25A12 RHBDL2 BCL9 PPP1R3D AP5B1 HHEX MAST1 SH3BGRL2 NACC2 GOLGA7B EIF2AK4 C6orf120 ZKSCAN4 TFCP2L1 TMEM69 NOG TFB2M DNAJC14 MAFB CPTP USP24 TRAF4 DOP1B CCDC137 PHAX SOX2 ERMP1 FAT2 TXNDC15 PROB1 GPD1L TSSK6 RRP7A B3GNT3 TENM3 GARRE1 STX12 TANGO6 TSG101 RBM33 CPSF2 BAMBI KATNIP ZNF564 ARAP2 SPDL1 INVS RAC2 H2AC25 ZNF430 CSRNP2 KANSL2 METTL14 SLC35B4 PIGB SPTSSA LSG1 RTN4RL1 FSCN1 KCNG1 ATP5F1B FOXO1 SEMA3C THEM4 RTL6 ZNF689 ZFP36L2 GAN CENPB PKD2 AMFR NEIL3 SLC25A33 ZNF70 SLC26A2 KLHL29 SAPCD1 POLQ NCBP2AS2 WBP4 MAP4K5 PANX1 ADORA2B PRKAR2B HCN2 SURF6 DR1 ULK4 CCDC127 WNT7A TECPR1 TMEM192 RFX1 SERTAD2 CDC40 CATSPER1 TLE1 CCDC61 KLF16 DUSP7 SDHAF1 ATP10D PET117 EPOR RIOX1 MED9 H2BC21 HEXIM1 NR1D1 TBKBP1 TPGS1 RASL11B SESN2 MRPS26 ADM5 CARNMT1 CBR3 F2RL1 ZNF670 DENND6A C4orf46 B3GALT6 PEX12 TPST1 RGS14 PPL NEFH MBD6 MYPOP C11orf52 LAPTM4A RAB4B ATP1B1 TMEM120B CPLANE2 DUS4L DENND11 SRRM2 ARHGAP29 NDFIP2 TCIM C1orf53 DUSP1 CNPY4 DUSP16 CMTR1 RFXAP VPS37B EDN1 TMEM203 PARS2 LDLRAP1 SNAI1 HASPIN METTL2A ZXDB EDEM1 XRN2 SPOUT1 PUM3 LSM11 N4BP3 KLHL25 GOLGA2 FAM234B HS1BP3 SACK1D FYCO1 NOAZFP RLF TMEM223 CNTNAP2 FBXO46 NUAK2 FHIP2B KHDC4 SNX30 PPTC7 PLEKHA3 BICDL1 FOXK1 ZNF786 DCBLD2 GLUD2 GNPTG H3C13 GJB4 ATP6V1B2 TRIM56 PLAA PPP2R2D NDUFB2 CRKL COQ9 PLPP3 PABIR1 STAM PRTG CNNM4 ZNF594 H2AC8 ABHD15 FAM161B KNTC1 DNAJC30 TMEM242 NDUFS3 VMAC FRK ABHD4 FOXF2 SNAP29 ANXA1 ZNF223 PPAT KLRG2 APPBP2 PTDSS1 TEFM JUNB TNFAIP1 RAB3D KRT3 NFKBIE ARL15 TUBB4A KCNJ2 PPP1R10 TOMM20 SCML2 TOX AGO4 MSRB1 HUS1B H2AC20 LRIG2 ARHGAP40 MAP1LC3B2 FAM171B PRIM1 CMBL TOR4A RAB8B TNFRSF10A TMEM185B CCDC97 EPOP ATP1B3 PNMA1 KLHL18 ZNF26 ZNF440 UTP3 DBR1 TENT5A XRCC2 SSU72 SP2 EAF1 APBA3 SLC9A2 GTF2E1 TNS4 CASQ2 COL1A1 TTLL12 ZNF696 ZBTB47 ANKRD18B NOPCHAP1 SRRD SDCCAG8 PLA2G4B HEATR5A ZBTB12 GMCL1 NFATC2IP SLC35D1 HS6ST1 FAM53B H2AC15 CYGB PTGER4 EID3 MEX3C H2BC8 MB21D2 DERPC DNAJA1 ACCS UMPS EEPD1 SKI HOXA2 DUSP11 CCDC102A PBX2 CIPC LIN52 FANCF ERN1 ZNF212 LMBRD2 NRARP CSKMT ABHD8 SCX PRKAB2 KCNH3 PRR15L CRYBG1 GRIN2D ADSS2 ZNF860 FAU FRMD4A HLA-DPA1 RHEB ID2 ZNF14 BRME1 TMEM63A LCAT BRMS1L LACTB2 IL1A ZNF217 ALKBH5 FAXC ISL2 DHX34 ZMIZ1 WFDC2 GGA2 GPR173 PIM1 CFAP184 B3GNT9 GRK5 VCPIP1 AMH COL7A1 MNT SLC16A13 PSKH1 TRIM28 SH3RF3 SLC17A5 SOX13 TPPP PGRMC2 ATF1 NPM3 TTC19 GPR157 FMC1 PKN3 SOX11 DND1 NOTCH2 LBH GPR158 TRIM38 ZNF646 EIF4EBP3 SLC45A3 MGAT2 ANKRD49 C15orf61 HOXB13 KIAA1143 MBTPS2 PI3 C6orf47 CX3CL1 FBF1 RAB39A USP27X HOXA9 PRR15 NAMPT NKAP ZNF629 LRRCC1 PGGT1B C1orf216 CHDH H2AC13 KRTAP3-1 NUAK1 ZNF800 H1-2 MAPRE1 HUNK ITGA2 SECTM1 SLC35F6 KLF13 KCNK6 PDXP DNAL4 FASTKD5 SHPK FAR1 RPL39L DNAJC3 NPW DTX3L TBC1D25 SERPINB5 C1orf35 ANGPTL2 ZNF740 CFAP418 MYCBP2 UGGT2 KCTD9 CLBA1 TNFRSF21 RAB36 RMI2 IRF2BPL NR2F1 MOB3B GNPTAB BRF2 SACK1F UBL3 SACK1H FUNDC2 EIF1B ZNF622 LURAP1L SPTY2D1 TRMT1L DYNC2I1 CDK5R1 CHST7 SURF2 FAM117B S1PR1 OTULIN PILRB TPX2 NUCKS1 PLPP6 TRAIP VMA12 OTUD7B TIGD5 FZD4 SESTD1 HABP4 NUFIP1 HGH1 SERINC1 EIF3A H3C10 PITX1 C1orf74 FAM89A MRGBP ERO1B SOX9 KRT16 GTF2B KBTBD7 C17orf75 ZNF770 KRT17 BAG3 CITED4 FEM1C AMIGO3 GINS1 ULK1 SNRNP40 H2AZ1 WDR36 MKRN3 MAB21L1 DHODH FIZ1 MARCHF3 TMEM123 RCOR2 EPHB3 POLG2 DNAJC11 CHD6 SPIN1 PRRX2 PIP4P2 OTULINL NCOA5 ZSWIM1 ERICH1 CREG2 STK17A TRIM11 SLC71A1 NFIL3 FRS3 PARP14 GPR180 SRFBP1 CASTOR1 SWSAP1 ICAM5 PRICKLE4 NUP37 CKS2 H2BC12 FSBP RNF144B FBXL15 HRCT1 SMIM13 RNF207 NFE2L3 UFSP1 CDRT4 KCNK5 PRR14L ZC3H10 CCN2 AVPI1 CLDN4 ZNF775 PHLDA3 NBPF1 MRPL17 ANKRD40 TLX3 PIGM ADCY9 PER2 MRPL14 CTRL KLHL22 RAI1 DISP2 PHLDB3 ANKH CCDC93 TAF13 LONRF1 MTPAP DHRS11 RTP4 H1-10 MYH3 FNIP2 FNTB METAP1D CXCL3 RBM15B SDHAF4 NUDT11 ADIPOR2 TSC22D2 FOXR2 IQGAP3 RDH14 POMT2 SHLD3 LZTR1 DNAJC17 ZNF165 KRI1 ZNF354B MGAT3 PEX39 PTPN14 LRRC40 RUNDC1 TRIM27 IL10RB HOXA5 ZNF488 SAA4 ZCCHC3 CRY1 DBF4 MGARP KLHL15 ECPAS STOX2 PRKAA2 NT5DC3 ZNF579 WDR37 THAP12 COXFA4 VANGL2 KRT4 RAD21 NCKAP5L LIAT1 DKK1 OMA1 BCDIN3D MCEE PDZD8 RHOB SLC7A11 LRP1 DCAF16 RNF103 SERTAD1 LRRN1 PGBD5 DLX2 ZSWIM9 PTPN9 THAP8 SPATA2L FAM81A ERCC4 TMEM52 ARHGEF40 TACO1 EHD4 C3orf62 DCUN1D3 MRM1 FBXO17 F12 ARL5B CA2 ZNF654 SLC27A4 RPIA RAB14 ATPAF2 RAB3GAP2 TFAP2C JAG1 DHX32 DNAJB4 CUL9 SOSTDC1 NKRF DHTKD1 FGF18 GRB14 ABRAXAS2 ZNF324 UNC5C KDM7A KLHL11 JPH1 CHUK FOXD4 COX16 MEAK7 LPCAT1 NIPAL1 RIOK1 ABHD13 GATA6 INHBB REXO1 MBLAC2 ZER1 GRIN2B ANKRD37 TSLIG3A ZDHHC11 CNIH1 GOLPH3L FNTA GJB5 ZNF627 ZNF589 TRIL DUSP3 KRABD5 NRIP3 ENPP4 ZNF774 SMAD6 OXSR1 EPN3 BLOC1S3 BMPR2 C5orf34 DHRS3 TAF2 JMY HECA TMEM158 TMSB10 PIERCE2 MRM2 HRK PRR36 TTC9B FBN2 ZBTB48 GAS1 JAZF1 TMEM115 DEF6 ZNF526 TENT5B ATG2B PLEKHD1 TBX20 FOXQ1 RGS2 DNAAF9 HCAR2 GRAMD2A C10orf95 H4C3 ARSJ DESI1 CEBPD CTR9 GABRE ZNF20 ETV5 MT1X ROCK1 SYDE2 CXCL2 CCDC8 C6orf15 PLEKHH1 RSKR RB1 HCFC2 MLLT11 KNOP1 ELMOD2 CLDN11 EFCAB7 KIF5B LHX2 HIRA ZNF264 PTPN23 MAB21L3 FN3K CDK3 STK38 RBBP8NL CDR2L DMWD EXOSC4 UBE2V2 GPATCH1 CYRIA TIMM10 RGCC RNF139 RDH10 HOXC13 TTC4 TUSC1 SAP30 HES1 ISG15 TRIM68 KBTBD6 TDRD7 MEX3B NEK8 MT2A P2RY11 PLAGL2 SFT2D2 OMP FBXO41 GALNT4 UBN2 KIF3C RYBP ETV6 GIN1 SH2B2 RAB38 CXCL1 DNAJC13 YARS2 GEMIN6 H3C1 BRSK1 SOCS3 HSPG2 H2AC17 AGGF1 PPM1D PLXNA1 PEBP1 KRTAP2-3 CRLF3 RIPK2 DMRTA1 TERF2 CEP295NL ANKRD34B PEX14 DNASE1 HCN3 TOP3A MMAB STYK1 TEAD3 ADRB2 BTG1 H2BC7 RNF2 CBX8 GM2A ZFPL1 SAMD10 SGTB PPP1R14C SIPA1L3 JOSD1 DAGLA TRMT61A GOLGA5 TEDC2 HOXA11 TMEM63C XPC ACTRT3 SOWAHB NAA35 SLC25A20 STAT5B CDC5L PAWR SPIRE2 MED26 PSMA2 VAC14 BHLHE41 LYPD3 CEBPB GDI1 CENPU TBC1D12 FDX1 MTFMT SIK2 FAM220A GDF15 FBXO42 TMSB4X RASL10B TBCC SGF29 CYTH3 ZNF784 FARSA BBS1 XRCC1 PIGS C10orf88 CYB5R1 SFN EPM2AIP1 HMGXB3 GDPGP1 MOCOS MAP3K21 CYP2R1 CAPZA2 CEP128 IRF2 NXPH4 ARRDC3 ZNF518B STXBP3 DMRT3 PHF5A GRIPAP1 MIMS1 RNASEL KLHDC8B KLHDC10 MSANTD4 TNFRSF10D CCDC122 CYP1B1 NOC3L SLX4 KCTD21 SDHAF3 THG1L ZNF865 CROCC LRFN4 CHRNA9 RPLP2 ALDH9A1 TFAP2E EEIG2 IFFO2 RNF215 VSIG10 ITPRIPL2 USP31 BHLHE40 XNDC1N ARIH1 ZBTB11 HOXB2 TIMM22 AS3MT REP15 MDC1 NYNRIN ZNF791 MPHOSPH8 PREP ADM PPP2CA OTUD3 PELI1 FBXL16 IBA57 ZNF428 CDC42EP1 FEM1A RANBP9 ZNF672 CLIC3 PLEKHF2 C2orf69 POLR1F METTL2B SNTB2 FUCA1 ZNF224 PLXNA2 PRMT6 CGRRF1 IRAK2 NEK7 ZDHHC11B ZUP1 SGO2 INPPL1 UBE2G1 ELAC1 GTF3C4 DDIT4 TMOD3 EPC2 NACC1 DCAF7 ZNF516 CASP8AP2 COQ8A PEX13 TEC H2AC11 SLC27A1 AARS2 INTS5 MACROH2A2 ZNF446 GLI4 ZNF653 CLMP UBE2T NAGLU CBX4 RNF20 ANKRA2 ALDH1B1 RHPN1 MLLT6 MSI1 HARBI1 RGP1 LY6G5B SLC25A28 IER5 SLC10A4 ST6GALNAC2 MORN4 RAB31 ACVR2B CNFN FTL PPP3R1 ST14 SPATA17 JAGN1 DHX38 MSX1 ZNF367 SH3PXD2A PTCD1 ANKRD1 CIAO1 OTUD1 FAM187A ACKR2 ZNF543 ASF1B TNFRSF12A SPIN4 DGAT1 DNAJC18 ARSK ESPL1 MRPL54 ANKIB1 APEX2 SPTLC3 THEM6 SAMD15 ADAMTS1 CUTC EHD3 MBOAT1 RIPK4 PALD1 CCDC9B TSTD2 RTL5 IQCK HINT1 OTUB2 ELK3 ANKRD23 LIN37 IFT70A BAG2 TRMT5 ADAMTS15 AHR POLR3D PSMB7 PPP2R5B PCNX2 RSPH3 TNFSF15 CABLES2 TADA1 C2orf68 MOSMO DEAF1 TPRN LETM1 MAST3 BRD3OS KPNA6 H2BC11 MEIOC NAIF1 BIK CSTF2T TCF7L1 C1orf115 ZNF585B SLC1A1 EFNB1 P3H4 FOXC1 RING1 TFAP4 HBEGF CXCL6 TRIP4 PCIF1 HID1 ADPRM GFPT2 TTC9 IPO13 TRAF2 CSGALNACT2 NPAS2 MOCS3 WDFY2 INO80B RETREG2 LNP1 CILP2 TMT1B RASA2 IRF2BP1 BOP1 MAN2A1 PPP1R2B ZNF512B C8orf33 MALL PHF20 B4GALT7 DCK SIX3 KBTBD8 ZNF8 BRCA2 NGFR GSAP CCDC6 ZNF296 MAP3K10 NSUN6 ZNF284 SPEN ACBD6 IER2 TMEM186 KDF1 EGLN1 RAD9A RPAP1 URB2 HIF1AN C6orf132 PGGHG CCDC12 SACK1G ISOC1 FTSJ3 EFNA3 LMTK2 SLC2A12 DOLK IER5L ADNP2 FOS SLCO2A1 GET4 LENG9 SOX3 FBXL3 H2AC6 ANKRD33B SMCR8 ITPKC STBD1 ZSCAN20 NOP56 ARHGEF37 SLX4IP FOXG1 STK10 PHLDA2 RRP36 LRFN3 MAU2 ZNF416 CHAF1A SLC25A34 ARHGAP35 COX19 BORCS6 SMKR1 PCSK1N ZNF251 CCNB2 GATC MAP3K11 ZNF776 RSL24D1 JUND TXNDC16 CCDC71 SHQ1 RNF11 TRUB2 YY1 UBE2N HTR1D CCNF ARL2BP HPS6 ZC3H3 TMEM144 GAL KIF24 PRDM12 IER3 ELOVL4 IRF9 NOCT WDR5B NSMCE3 ANKLE2 RWDD2B SLC71A2 RNF122 DLX5 FAM20C ALKBH4 HEYL PCGF1 ZNF425 LARP4B ADAMTSL5 ABCD1 H2BC9 RBM18 DDX24 HMOX1 FBXO33 METAP1 MC1R CERK LRRK1 ST7 LENG1 PLK3 TENT5C BDP1 TSPAN13 CHAC2 FADD MTMR4 EIF4EBP2 POLN ZNF503 DDX28 MAP6D1 CHCHD2 RAD18 RAB12 IFIT5 TDP2 TMEM187 PRPF18 DEXI SOX4 MBTD1 GPCPD1 FAM216A C1orf174 OXTR PNMA2 ATP6V0A2 CHKB ELL2 LATS2 HSD11B2 ZHX2 CACNG4 CCSAP HSPB1 OSTM1 BRI3BP MCIDAS EPHA1 IFT70B NLK SMO TSPYL2 C1QTNF12

Column: 13046_2023_2682_MOESM3_ESM.xlsx-REGULATED_PATTERNS_EXONS-Unnamed_14
Caption: CDK12/1**3**  Additional file 3. RNA-seq datasets: regulated genes and pattern exons
Genes (632): PRKAA2 MARCHF3 KNTC1 KLHL17 AGPAT5 UCHL1 FOXK1 AKAP8 TMEM131 NCOA5 TANC1 ZZEF1 COA5 RPL12 SIPA1L3 OSBPL7 PPL LGALS3BP TLN2 RAB3GAP2 SACK1G SOX13 KATNIP COL27A1 RAD9A NEIL3 NBEAL1 MRPL20 TECPR1 EXOC3 ZNF445 WDR36 UQCC2 YBX1 CACNA2D3 PET117 DRAP1 ZFP36 PHAX ZC3H15 ZNHIT1 HIVEP1 TPCN2 GRHPR KLHL29 LATS2 VSIG10 MAP3K10 SUSD2 FBN2 USP34 OSGEP LCAT RGPD2 DNAJC11 INPP5A SIDT2 PARP14 HERC5 MAPRE1 DVL3 GTF3C4 PREX1 COG3 PAGR1 MAP9 CDC123 NCSTN MYCBP2 CEP128 TRHDE PSME2 EIF2B1 TFAP4 TICAM2 EFNB2 EDN1 KPNA4 JTB TRAPPC10 MBTPS1 MVB12A MYO1E TPX2 PI4KA NOC2L DOCK3 PPP2R2D STX18 ADCY9 HIRA WDFY3 FGD6 PEX14 CCDC59 RPAP2 PEX13 EP400 POGLUT1 POFUT3 C1QTNF12 EIF3D BUB1B PGM2 PRR14L PIEZO1 IFNAR2-IL10RB ANP32B NBPF1 MAPK1IP1L RPAP1 RPL37A GRK3 CLBA1 ZBTB11 NIT2 IFRD2 FAM171A1 GLI4 TCF7L1 SEC61A1 DENND6A ZNF367 NOM1 CCDC9B MARCHF5 ITGA3 ZSWIM6 FNBP4 YEATS2 MYH9 FADS3 ACVR2B NRDE2 MACF1 RHOF SMC3 PRPF18 SLC27A3 DNAJB4 MAP3K21 EIF2AK4 DBF4 HERC2 SRD5A1 NAMPT PPM1H JAK2 CEP250 TIMM50 SLC2A4RG USP31 SASH1 KIF18A MTPAP LRRC45 SH3RF1 SLC2A12 ETS2 VEGFC E2F7 EIF4A2 BDP1 ULK4 CRLF3 IER5 UBN2 ELAVL1 ETV5 PLXNA2 PHLDB3 RAI1 HACD2 SYMPK TNRC18 ST7 GNL2 LRRC1 RPF2 PGGHG KLF3 SLC7A5 SLC41A2 R3HDM4 PAWR PHIP UQCC5 MINDY4 RASA2 KLHL18 GLDC UBR4 HOXA5 PCNX2 EHD4 PUM3 CRACDL UTP25 NDUFB10 IGLL5 EMD SRBD1 FUBP3 ANKRD33B ARID3A POLQ MRPL53 CCDC88C UGGT2 FOXK2 CCDC93 ZNF704 RRP15 NDUFB1 TAF5 GEMIN6 ACTR1B FAT2 RNF215 PIH1D1 UTP20 AARSD1 WDR37 KDM5A IGF2BP3 GPN2 PSMB10 COQ4 EIF1 APPBP2 ADAT3 BBS1 UTP6 HUNK TRIM44 TRMT44 EPRS1 TPP1 ATG2B GAS6 NPB DYNC2I2 CCND2 PRPF19 SELENOI LZTR1 COX10 ARPC5L LAMA5 PLCD3 CLMN BBLN MEGF9 SSU72 ANKRD34B CEP295 UBR1 TUBG2 MERTK TEAD1 PPP1R10 WNT11 RUSF1 CAVIN1 DERPC GGT7 DYNLT1 GMPS ZGRF1 PDZD2 CDK4 UBE3C UMPS NAT14 FNTA ZNF852 ZNF431 GLCE KLHL20 DCBLD2 PNKP FIGN AKIRIN2 AQR ST6GALNAC5 ARMH3 UBC BTG1 DDRGK1 VPS51 PRPF3 TNKS NPAS2 HS6ST1 PRDX2 UQCRC1 DLG5 SOS2 PRR12 SFXN3 MUC16 TRAF7 ELL2 MAP3K5 FRK GPAA1 GPR157 BLTP3A ANXA3 RNF44 COG7 ARFGEF3 PPP1R13B KDM4A P2RY11 SFXN1 N4BP1 SLC22A15 FAM81A EIF3A RSPH3 HSPA1L ADAMTS3 TTLL5 ADAMTS7 NDC1 ARFGEF1 GAN EPHA2 MDN1 ECHS1 HEATR5B SPON1 RHOBTB3 MTF1 GALNT18 HNRNPA1L2 SERPINB1 THBS1 DONSON DENND11 RETREG2 LETM1 AACS ERICH1 POMT2 CENPS PCNX3 SACK1B CYRIA ACBD3 ZCCHC4 ARRDC3 NDUFA3 CRAMP1 GRB14 ZNF462 IQCK COX5B CPSF1 TM7SF3 CBR3 DHRS3 C3 EFCAB7 TMEM178B RHPN1 FKBP10 ADIPOR1 PPP1R16A C6orf132 ATAD2B NUDT15 DNAJC24 GOLT1A AJM1 GTF3C2 DUS1L JCAD CEP350 SF3B3 EXOC2 CASP8AP2 OXA1L CENPQ SLC41A1 TMEM43 RALBP1 RPS12 CASC3 ITPR3 CDKAL1 NUFIP2 LTN1 SH3TC2 FBXW2 MAP2K2 SLC17A5 SRM RABGAP1 DOP1B LTV1 ARF5 ADAM10 PTPN14 GTPBP4 GNL1 DOT1L B4GALNT3 PTPRCAP KDM7A TBC1D9 TSC22D2 GSTP1 FANCG HLA-B EHBP1L1 PIBF1 SURF2 PHF2 SDCCAG8 PRKCI MOCOS PLOD3 NLK TALDO1 MPHOSPH10 NDUFS8 PRKX ANKLE2 GLUD1 MEAK7 VAC14 ARAP2 CRIP1 BMPR2 GABRE FLOT1 ZNF8 DPY19L4 ADSS2 TERF2 PFKL COMTD1 POLR1A SHROOM3 CDC42EP5 STK10 CCAR2 PCGF3 PRKCG CXCL1 SAA4 DPH7 CNOT3 TTF2 EIF2AK1 FBXL17 SLC48A1 STK35 FBXO27 TMEM63A CDC23 TAF4 IFIH1 ZMYM6 ARHGAP29 KRT7 MAPK15 SMCR8 CAPN15 NHLRC2 FNIP2 SRGAP2C SNTB2 RER1 HAPSTR1 CCDC24 DCAF7 MBTD1 KRT15 SNX29 TGM1 NRBP2 RBM18 GFUS RBM3 COPS6 PCF11 SH3RF3 RNF207 MYO5C TUBA1B ARSJ NPHP3 NCAPD3 CEP135 SGPP2 WDR75 HDDC2 GRK2 LRP1 KIF4A RPL36A CYB5R1 SCAF11 NPDC1 CA8 PAXX FAAH2 TBL3 ARPC3 CDC42EP4 FSBP CHD6 TSPYL1 RPL5 ZHX2 TMEM245 PLCG2 RAB25 NOL9 APEH TMED8 GPR39 ZNF292 RACK1 PPAT PKD2 KANSL2 BICDL1 YWHAQ ANKRD27 SLC7A1 UBR3 SRSF9 ALKBH3 RHBDF1 MAU2 IER2 PRAG1 ZNF708 SACS PTEN NPIPA1 TAF1B TLL2 UBA7 TWSG1 PLGRKT RNPEPL1 GALNT17 CAMLG HKDC1 QTRT1 BRI3BP INTS10 MPHOSPH8 LYPLA2 XPO5 MED13 PRKCE MMAB LRFN4 PLXND1 ACKR2 DMWD PLXNA3 CHERP SHLD3 RSKR SYDE2 EPG5 E2F4 USP22 BMP7 HERC1 SETD1A MAMDC2 PYROXD2 PTPN4 UQCRC2 RASEF PRKRIP1 WDR11 SIK2 SMAD6 IVNS1ABP CUL9 ADRA1B GPAT4 KRTCAP2 IMPA2 HOOK3 RABGGTB CEP72 PER2 ZMIZ1 TRAM2 TRIP4 KLHL14 EIF2B2 FRMD4A PXDN RTN4R UBE2Z TAF1D ZNF263 GALNT3 CARS2 SKIDA1 SLC25A12 TNS4 ETV6 CLDN1 CBL UMAD1 SHQ1 SAFB2 KLF12 PSMB4 MPHOSPH9 RPL27A KHDC4 PLA2G4B EFCAB14 BRD3 UNC13D BRCA2 RAB27B PODXL2 POLR2A
